Paper: PMC9651905
Gene lists read by software from the paper's tables and supplementary files (Rummagene). Names were converted to human gene symbols, whatever the organism studied; row order is not kept.

Column: 41467_2022_34456_MOESM5_ESM.xlsx-Data_S2-Unnamed_0
Caption: by annotating lead SNPs and their proxies against the GWAS catalog database (see Online Methods)**2**  Supplementary Data 2
Genes (12): CTF1, HDAC7, TNFSF4, BTG4, HORMAD2, RUNX3, FADS2, SH2B3, TRAF3, ANKRD55, ELL2, OVOL1

Column: 41467_2022_Article_34456.nxml--Locus
Caption: The results of joint meta-analysis are provided in Fig. **2**  Effect estimates for 20 genome-wide significant loci for IgA levels by trans-ancestry meta-analysisRUNX3TNFSF4, TNFSF18GPATCH2IL1R1ELL2ANKRD55, IL6STHLARUNX2CITED2ZP3, SSC4DTNFSF8, TNFSF15TMEM258, FADS2OVOL1, RELAPOU2AF1HDAC7SH2B3TRAF3LITAFCTF1HORMAD2, LIF
Genes (12): RUNX2, HDAC7, RUNX3, SH2B3, GPATCH2, ELL2, IL1R1, TRAF3, LITAF, CITED2, CTF1, POU2AF1
